Paper: PMC8668832
Source: Rummagene, which extracts columns of genes from supplementary tables. Genes are given as human symbols even where the study used another organism, and not in the table's order.

Column: mmc5.xlsx-KEGG_table-Unnamed_5; mmc5.xlsx-REACTOME_table-Unnamed_5
Caption: Table S5miRNA enrichment
Genes (7): HLA-DRB1 HLA-DQA1 PRKCH ATG7 TLR7 HMOX1 LGMN

Column: mmc5.xlsx-DISEASE_Ontology-Unnamed_5
Caption: Table S5miRNA enrichment
Genes (8): PRKCH LGMN IGF2BP3 TLR7 HLA-DQA1 HMOX1 HLA-DRB1 ATG7

Column: mmc1.xlsx-Gene_Ontology-Sheet1_Gene_Ontology
Caption: Table S1Gene enrichment
Genes (29): IGF2BP3 PDIA5 HNRNPH2 HLA-DRB1 HLA-DQB1 ISG15 AOC1 GC CD74 CUBN TLR7 GPNMB HLA-DRB5 CTSL TES PIGK HLA-DQB2 CST6 LGMN HMOX1 USP17L2 ATG7 LIPA PRKCH C3AR1 TPST2 HLA-DQA1 GPR137B PPP2R3C
